Paper: PMC6428681
Source: Rummagene, which extracts columns of genes from supplementary tables. Genes are given as human symbols even where the study used another organism, and not in the table's order.

Column: mmc2.xlsx-Table_S1-GENE_ID; mmc2.xlsx-Table_S7-Gene
Caption: Tables S1–S7
Genes (186): CACNA2D4 PPP2R1A KIF18A SRC HSPA8 SCN10A ACTN4 NIPAL3 SHANK2 ATP1A1 CYFIP1 CACNA2D2 TCF4 CACNB3 CAMK2B CACNA2D1 ATP2B4 PKM CAPZA2 GLUD1 CACNG4 FLNA DNM1 HUWE1 MYH9 SCN5A PSPC1 HOMER1 CACNA1B SCN1A CACNB2 CAPZB CACNA1S CRYBG3 CACNA1F CNOT1 GAPDH CACNG2 PRKD1 GAP43 CUL3 SSBP3 ADGRL2 TAF13 INA GRIN1 CACNA1E CDH2 BAIAP2 SLC7A6 SYT1 YWHAH STX1A SHANK1 NGEF TUBA1B DPYD RYR3 ATP1A3 PTK2B NSF IQSEC1 RAD54L2 RALA MYO15A CACNA1I CTNNB1 NEK1 DLG4 DLGAP1 ARFGEF3 NEFM PRKAR2B RAC1 CACNA1G CIT CYP26B1 TSNARE1 GNB2 WDR55 CACNA1D CACNG1 MBP ATP1B1 MKI67 DLG2 SCN2A EPHX2 NEB MAP2K1 CR1L SCN3B PHF7 PHC2 GNAS PBRM1 GNB4 PLP1 IQSEC2 STAG1 SAMTOR NISCH CCDC39 STXBP1 SCN11A CRMP1 SLC4A8 SCN8A DLG3 DLGAP2 CACNA1H MAP2 RAB6A SCN7A SCN3A DLG1 SCN4B CACNA1A SNAP25 CACNG7 ZNF536 APH1A MAPK3 CACNG8 DPYSL2 SCN2B CACNA2D3 CYP17A1 GLUL TJP1 AK9 GSN SREBF2 CACNG6 LAMA2 PTPRF STAC2 ARF5 SPTBN1 CACNG5 SGSM2 CAMK2A PPP3CA ACTN2 CD14 TMEM219 ALDOC SLC25A3 SLC25A5 MUC6 TCP11L2 ESAM PIK3C2B BLTP1 CACNA1C SBNO1 CACNB4 GRIN2A MUC5B RAB3A SLC25A4 SCN4A ZNF804A CSMD1 SCN9A SCN1B EP300 RIMS1 ZDHHC5 CACNB1 GNB1 MYO5A PRKCG PTPN11 KMT2E LRP1 DPEP2 YWHAG CACNG3 YWHAZ NLRC5 YWHAE SYNGAP1 PDCD11 SATB2 PLCB1

Column: mmc2.xlsx-Table_S2-Gene_name
Caption: Tables S1–S7
Genes (105): PIK3C2B CACNB3 CACNB2 GSN PTK2B SLC25A3 CACNA1B STAG1 CACNB1 GNAS SCN8A CACNA2D4 SCN10A SCN11A GRIN2A CACNG1 GRIN1 BAIAP2 SCN1B MKI67 NSF MUC6 DNM1 SREBF2 ATP2B4 SCN2B PDCD11 MYH9 CIT SLC25A5 SCN4A CYFIP1 CACNB4 CACNA2D1 CACNA1G MAPK3 BLTP1 CYP17A1 MYO15A RIMS1 GAP43 CSMD1 NEFM ACTN2 TMEM219 SHANK2 NIPAL3 YWHAE NLRC5 ZNF804A ARFGEF3 TCP11L2 CRYBG3 INA CDH2 KIF18A DPYD NEK1 SNAP25 SCN4B CACNA1C CACNG6 SCN3A DLGAP2 SBNO1 PSPC1 CCDC39 NGEF PTPN11 PRKAR2B MBP CACNA1I CTNNB1 RYR3 KMT2E SPTBN1 FLNA MAP2K1 PRKD1 CACNA1F TSNARE1 RAC1 NEB SGSM2 LAMA2 ADGRL2 CR1L EPHX2 DLG2 LRP1 CACNA1E SCN7A NISCH PTPRF SCN9A CAMK2B AK9 DLG1 IQSEC1 GNB4 STAC2 WDR55 MYO5A TCF4 CACNA1D

Column: mmc2.xlsx-Table_S6-Gene
Caption: Tables S1–S7
Genes (14): SCN4A SCN9A SCN4B SCN7A SCN10A SCN2A SCN2B SCN11A SCN3A SCN1A SCN1B SCN8A SCN3B SCN5A
